Gene lists read by software from the paper's tables and supplementary files (Rummagene). Names were converted to human gene symbols, whatever the organism studied; row order is not kept.

Genes (16): POLR1F EPS15 TRMT5 FAM114A2 MRPL39 MFSD8 FMR1 RRP15 RBBP8 YWHAQ SUB1 RALA TMF1 PPID CENPC DBF4
Column: 12885_2025_14886_MOESM1_ESM.docx-0-Gene

Paper: PMC12595623
